Source: Rummagene, which extracts columns of genes from supplementary tables. Genes are given as human symbols even where the study used another organism, and not in the table's order.

Genes (95): ABCA1, ABI3, ADAMTS9, ARF6, ARHGAP11A, ARID5B, ASB1, ATP10A, ATP2A1, BBS4, BIRC6, CAPN15, CBX5, CHD2, CIT, CLIP4, COL1A2, COX10, CPNE7, CSPG5, CTSC, D2HGDH, DDX60L, DENND4A, DHDDS, DOCK10, DUSP2, EIF2B5, FBLN7, FBN2, FHIP2B, FMNL3, FSTL1, GALNT18, GLUD1, GSTP1, GSTT1, HELZ2, HIP1, ITPR1, KANK4, KDM6B, KIF15, LAMA3, LRP1, MAN1B1, MBNL3, MCF2, MPHOSPH9, MYLK, MYO1G, MYSM1, NAA16, NASP, NAV1, NTMT1, ORC1, PDE7B, PIEZO2, PIP5K1C, PKD1L1, PLXNA3, PLXNA4, POLA1, PRC1, PRODH2, PROM1, RNMT, RRM2, SBF2, SCAND3, SLC12A3, SLC17A9, SLC44A2, SMO, SNAP47, SPI1, SREK1, SRRT, ST6GALNAC1, STPG1, STYX, SZT2, TCF4, TENM4, TRIM2, VWF, WARS1, WDFY4, WDHD1, WIPF1, ZNF417, ZNF512, ZNF618, ZNF93
Column: JCMM-26-1050-s001.docx-2-Gene_Symbol
Caption: by Sangon Biotech (Shanghai, China) Co., Ltd.. The primer sequences are shown in Table **S1**  Supplementary Material  Click here for additional data file

Paper: PMC8831982
